Paper: PMC10840351
Gene lists read by software from the paper's tables and supplementary files (Rummagene). Names were converted to human gene symbols, whatever the organism studied; row order is not kept.

Column: mmc1.docx-0-Codes
Genes (19): FABP4, MMP1, ACOX2, PLIN4, SCD, APOA5, OLR1, SORBS1, FABP3, CD36, PLIN1, CYP4A11, CYP7A1, PLIN2, PDK1, CPT1B, ADIPOQ, CPT2, APOC3
